Gene lists read by software from the paper's tables and supplementary files (Rummagene). Names were converted to human gene symbols, whatever the organism studied; row order is not kept.

Genes (385): ABCA1, ABLIM1, ACOX2, ACSS2, ACTA2, ACTB, ACTG1, ADAM19, ADAM9, ADAMTS1, ADAMTS5, ADAMTSL1, ADD3, ADIRF, AHNAK, AK5, AKAP12, AKR1B1, AKR1C2, AKR1C3, AKR1C4, ALDH1A3, ALDH3A2, ALDH7A1, ALPK2, ANGPT1, ANKRD13A, ANKRD29, ANTXR2, ANXA2, ARHGAP22, ARHGEF3, ARID5B, ASAP1, ATF3, ATP6V0E2, ATP6V1B2, ATP9A, B2M, B4GALT5, BASP1, BCAR3, BDKRB1, BDNF, BGLAP, BNC2, C1R, C1orf54, CABLES1, CACNB3, CALD1, CAMK2N1, CAPG, CASP4, CAST, CAV1, CAVIN1, CBR3, CCBE1, CCDC9B, CCL2, CCND1, CD248, CD44, CDC42EP3, CDH11, CDH2, CEMIP, CFH, CFI, CHI3L1, CITED2, CLDN11, CLMP, CMKLR2, CNKSR3, CNN2, CNTNAP1, COL14A1, COLEC12, COMMD7, COPRS, CPA4, CPEB1, CRIM1, CS, CTNNAL1, CTSB, CTSK, CTSL, CTXN1, CUL4B, CXCL12, CXCL8, CYP1B1, DAB2, DCBLD2, DKK3, DOCK10, DOCK11, DOP1B, DPYSL2, DRAM1, DUSP1, DUSP5, DUSP6, EBF1, EBF3, ECI2, ECM1, EFEMP1, EFNB2, EGR1, EGR2, EHD1, ELOVL6, ENC1, EPAS1, ERRFI1, ESM1, ESYT1, EVA1A, EXT1, FAR2, FBLN1, FBLN5, FBN2, FBXO32, FEZ1, FHL2, FHOD3, FJX1, FLNC, FLOT2, FMNL2, FNBP1, FOS, FOSB, FOXQ1, FST, FTH1, FYCO1, G6PD, GAS1, GAS6, GBP1, GBP2, GEM, GLIPR1, GLIPR2, GLRX, GNG11, GNG12, GPD1L, GPNMB, GPR162, GPX1, GPX4, GYPC, HEG1, HEPH, HMGA1, HMOX1, HSD17B11, HSPA8, HSPH1, IFFO1, IFI16, IFI44, IFI6, IFIT1, IGF2BP3, IGFBP4, IGFBP6, IL17D, IL6, INSIG1, IRS1, IRX3, ISG15, ITGA3, ITGB1, ITGB5, ITGBL1, ITPRIP, JUN, KAT2B, KCNJ2, KCNK2, KCTD12, KIAA1217, KITLG, KLF6, KLF9, KRT19, KRTAP1-3, KRTAP1-5, LAMA3, LAMA4, LAMB1, LAMP2, LARP6, LDB2, LDLR, LGALS1, LGALS3BP, LIMA1, LIPA, LMNA, LOXL1, LPIN1, LPXN, LRRC20, LRRC32, LRRN3, LXN, LYPD1, MACIR, MAP1B, MAP4K4, MAPKAPK3, MARCHF4, MARCKS, MAT2A, MCL1, MDK, MEGF6, MET, MFAP5, MME, MOCS1, MOXD1, MT2A, MTSS1, MVP, MXRA8, MYH10, MYH9, MYL9, MYLK, MYOF, NABP1, NBPF10, NBPF20, NDP, NETO2, NEXN, NFIB, NFKBIZ, NHS, NINJ1, NPC1, NQO1, NR2F2, NR4A2, NRP1, NT5E, NTM, NTN4, NTNG1, OLFML3, PCDH18, PDE5A, PDE7B, PDGFRA, PEA15, PFN1, PGD, PHLDA1, PITX1, PLAAT3, PLAAT4, PLAT, PLAU, PLCB1, PLEKHF1, PLEKHG4, PLPP3, POLR2L, POTEF, PPP1R15A, PPP2R2B, PRDM1, PRRX1, PRSS23, PRUNE2, PSMB8, PSME1, PTP4A2, PYCARD, QPCT, RAB32, RAB7B, RAI14, RASD1, RBPJ, RCAN1, RDH5, RFTN1, RGL1, RGMB, RGS4, RND3, RPS6KA2, RRAGC, RRAS2, S100A16, S100A4, SCARA3, SDCBP, SELENOP, SEMA5A, SFRP4, SGK1, SH3BP4, SHISAL1, SLC14A1, SLC1A3, SLC2A3, SLC2A6, SLIT2, SMAGP, SMS, SNTB1, SOCS5, SOX11, SPOCD1, SPRY1, SPRY2, SQSTM1, SRGN, STAMBPL1, STING1, STK17B, STMN3, STRADB, SUGCT, SVEP1, SVIL, SYNC, SYT11, SYTL2, TAF9B, TAGLN, TAGLN2, TAP1, TCF12, TEAD2, TENM4, TFRC, TGFBR3, THBS1, TJP1, TKT, TM4SF1, TMEM119, TMEM158, TMEM200A, TMSB15A, TMSB4X, TNC, TNFAIP8, TNFRSF14, TNFRSF19, TOX2, TPM1, TPM4, TRIOBP, TUBA1A, TXNRD1, UBASH3B, UBE2L6, UCHL1, UGCG, VAMP5, VAT1, VCAM1, VCL, VEGFC, WNT5A, ZFP36, ZFP36L1, ZMIZ1, ZSWIM4, ZYX
Column: supp_075176.120_Supplemental_Tables.xlsx-Supplemental_Table_S9-DOWN_in_MSC_chondrogenesis_420; supp_075176.120_Supplemental_Tables.xlsx-Supplemental_Table_S9-DOWN_in_MSC_chondrogenesis_420_1; supp_075176.120_Supplemental_Tables.xlsx-Supplemental_Table_S9-DOWN_in_MSC_chondrogenesis_420_2
Caption: Supplemental Material

Genes (254): ABCC4, AKIP1, ALDH1A2, ALDH6A1, ANTXR1, AOX1, API5, APPL2, ARL5A, ARMH3, ATOH8, ATP2C1, ATP6V0E1, ATP6V1G1, AURKA, B3GNT6, BET1, BTN3A3, BZW2, CANX, CAPN5, CAPZA2, CASP3, CCDC97, CCNK, CD151, CD276, CD300LG, CD46, CD59, CD68, CEBPD, CFAP68, CHCHD3, CLDND1, CMTM6, CNPY2, COL1A2, COL4A1, COL4A2, CREG1, CROT, CTCFL, CUL4A, CXCL6, CYB561D1, CYP27A1, DBT, DCTN6, DCUN1D4, DDHD2, DERL1, DESI2, DGCR2, DKK1, DNAL4, DPAGT1, DRAM2, DUSP18, EDEM2, EI24, ELOVL5, ENAH, ENG, ENPP2, ERLEC1, ERLIN1, ERLIN2, ERMP1, EWSR1, FAM117B, FAM174A, FAM89B, FAXDC2, FBXO21, FILIP1L, FKBP14, FKBP1A, FNBP1L, FNDC1, FNDC4, FRMD6, FZD4, FZD6, GABARAPL1, GALC, GALNT16, GCNT3, GINM1, GM2A, GOLM1, GPX8, GREM1, GTF2H5, GTF3C2, HDAC3, HERC6, HIGD2A, HLTF, HMGN1, HMGN4, HOPX, HOXC4, HYOU1, ID3, IDH1, IFT81, ISCA2, JAM3, KCTD14, KCTD3, KIAA1191, KYNU, LAMA1, LARGE1, LOXL3, LYRM2, MAGED1, MAN1A2, MAN1C1, MAOA, MAP1LC3B, MEDAG, MEGF10, METTL9, MGST1, MLEC, MOB3A, MPC1, MRPL43, MRPS10, MRPS18C, MT1H, NABP2, NAGPA, NCBP2, NDUFA12, NDUFS8, NET1, NEU1, NIN, NIPAL3, NMT2, NOTCH3, NTAN1, NUDT11, OLFML2B, OSBPL5, PARVA, PDK4, PDXDC1, PERP, PEX2, PFKM, PIP5K1C, PIR, PLCD3, PLIN2, PLPP1, PNPLA2, PPP1CB, PRR16, PTPRU, RAB29, RBSN, RDH10, RECK, RHBDD2, RHNO1, RHOBTB3, RIPOR1, RMDN3, RNF135, RNF170, RPP21, RSPO2, RSPO3, SCD, SELENBP1, SELENON, SEMA4F, SERPINB1, SETDB2, SFXN1, SGCB, SHROOM3, SKP1, SLC22A17, SLC25A12, SLC25A23, SLC27A1, SLC47A1, SLC50A1, SLC7A5, SLF2, SLFN5, SNRNP40, SNX16, SNX33, SOCS4, SRD5A1, SRP14, SRXN1, ST8SIA4, STARD3NL, STAT4, STC1, STEAP2, STX5, STX7, SUSD3, TAX1BP3, TBC1D2B, TBC1D9B, TBCA, THAP1, TIPE3, TMED2, TMEM185A, TMEM50B, TMEM62, TNFAIP6, TPD52L1, TPGS2, TPST1, TREM1, TRIM68, TTC8, TWIST1, UBA5, UBA52, UBE2E2, UBLCP1, UBQLN4, UQCR10, UROD, VASN, VCAN, VMA22, WBP1L, WDR82, WLS, XPR1, ZBTB9, ZDHHC16, ZDHHC7, ZEB2, ZFP36L2, ZFYVE26, ZMYM3, ZMYM4, ZMYM6, ZNF428, ZNF614
Column: supp_075176.120_Supplemental_Tables.xlsx-Supplemental_Table_S9-Down_in_OE_HAC
Caption: Supplemental Material

Genes (1490): A4GALT, AACS, AARSD1, ABCC1, ABCF2, ABHD1, ABHD2, ABI1, ABL2, ABR, ABRAXAS2, ABTB2, ACAN, ACAP2, ACBD3, ACOT7, ACTN4, ACTR2, ACTR3, ACVR1, ACVR1B, ADAMTSL4, ADGRA3, ADGRG2, ADPRS, ADRM1, ADSS2, AEBP2, AFAP1L2, AFF3, AFG2B, AFG3L2, AGFG1, AGGF1, AGPAT2, AGPAT4, AGPAT5, AGRN, AHCTF1, AIG1, AK3, AKAP10, AKAP13, AKNA, ALCAM, ALDH1L2, ALG9, ALOX12B, AMMECR1, AMMECR1L, AMOTL1, AMPD2, AMZ2, ANK1, ANKHD1, ANKRD13C, ANKRD28, ANKRD49, ANP32B, ANXA11, ANXA3, ANXA7, ANXA8, AOC2, AOC3, AP2S1, APAF1, APOBR, APRT, AQP9, AQR, ARF1, ARF5, ARF6, ARHGAP1, ARHGAP17, ARHGAP21, ARHGAP31, ARHGAP35, ARHGAP44, ARHGAP5, ARHGEF10L, ARHGEF17, ARHGEF2, ARHGEF40, ARHGEF5, ARHGEF7, ARID1A, ARL6IP5, ARL8A, ARMC1, ARMC5, ARPC1A, ARPC1B, ARPC2, ARSA, ARSB, ARSG, ARSJ, ASAH1, ASB6, ASNS, ASPNAT, ASTN2, ASXL1, ATAD3A, ATF2, ATF5, ATOSB, ATP10A, ATP11C, ATP13A3, ATP1B1, ATP1B2, ATP2B1, ATP6AP1, ATP9B, ATXN2L, B3GALNT1, B3GNT2, B3GNT9, B4GALT1, B4GAT1, BACE2, BAHCC1, BAIAP2L1, BAK1, BATF3, BAZ1A, BCAN, BCAT1, BCL10, BCL6, BCOR, BEAN1, BID, BLOC1S2, BLZF1, BMP6, BMPER, BOD1, BPIFC, BPNT2, BRD1, BRD4, BROX, BSN, BTD, BTG1, BZW1, C1GALT1, C3, C4B, CACNA1A, CACNA1D, CACNG4, CALM2, CAMK1D, CAMSAP1, CAP1, CAPN15, CAPN2, CARD19, CBLL1, CCAR2, CCDC186, CCL5, CCM2, CCN2, CCNE2, CCT3, CCT4, CCT5, CD14, CD164, CD24, CD47, CD82, CD83, CD9, CD99L2, CDC42BPB, CDC42SE1, CDC42SE2, CDK12, CDK16, CDK5R1, CDK6, CDKN1A, CDO1, CDR2, CDSN, CDV3, CEACAM1, CEBPZ, CEP76, CEP85, CEPT1, CFL2, CGNL1, CGREF1, CHADL, CHCHD2, CHCHD4, CHD5, CHD7, CHEK1, CHMP1B, CHMP4B, CHMP7, CHPF2, CHST11, CHST14, CHST2, CHST7, CIC, CISH, CKAP4, CLCF1, CLCN5, CLIC4, CLINT1, CLNS1A, CLTA, CLUH, CMIP, CMTM3, CMTM4, CNBP, CNEP1R1, CNNM2, CNOT12, CNOT6, CNOT6L, CNOT7, COA5, COBL, COL15A1, COL28A1, COL4A5, COL4A6, COL5A3, COL6A1, COL6A2, COL6A3, COMT, COPS8, COQ4, COX4I2, COX8A, CP, CPD, CPEB2, CPM, CPNE1, CPSF1, CPSF2, CPSF7, CPT2, CPXM2, CR2, CREB3, CRK, CRLF1, CRLS1, CRYAB, CRYBG1, CRYBG3, CSF1, CSF2, CSGALNACT1, CSNK1G3, CSNK2A2, CSPG4, CSTB, CSTF2T, CTBP1, CTIF, CTNNA1, CTSD, CTSL, CTTN, CUBN, CXCL1, CXCL14, CXCL16, CXCL2, CXCL3, CXCL5, CYB5R3, CYFIP1, CYFIP2, CYP26B1, CYP27B1, CYP7B1, CYRIA, DAAM1, DAGLA, DAPP1, DAZAP2, DBI, DCAF1, DCAF10, DCAF12, DCAF13, DCUN1D5, DDIT4L, DDN, DDOST, DDR2, DDX10, DDX21, DDX47, DDX6, DEGS1, DENR, DERL2, DHCR24, DHRS3, DHX15, DHX37, DHX40, DIO2, DIP2C, DKC1, DLC1, DLD, DLGAP4, DLL1, DLST, DNAH10, DNAJA2, DNAJA3, DNAJB9, DNAJC16, DNAJC5, DNM1L, DOK5, DPH7, DPY19L1, DPYSL3, DSG2, DST, DTWD1, DUS1L, DUSP10, DUSP22, DYNC1LI1, DYRK2, E2F3, E2F4, EDC4, EEA1, EEF1E1, EEIG2, EFNA1, EFNB1, EHD2, EHD3, EIF1AD, EIF2AK3, EIF2AK4, EIF2S1, EIF2S2, EIF3A, EIF3C, EIF3D, EIF3G, EIF4A1, EIF4E2, EIF4E3, EIF4EBP1, EIF4G1, EIF5A, EIF5B, EIF6, ELAVL1, ELF1, ELK3, ELL2, ELOVL1, ELOVL7, ELP5, EMB, EMC6, EMILIN1, EML1, EMP1, EMP2, EMP3, ENDOD1, ENPP4, ENTPD4, ENTREP2, EPB41L1, EPC2, EPN2, EPRS1, ERAP1, ERBIN, ERG, ERG28, ERGIC2, ERICH2, ERN1, ESF1, ETF1, ETS1, ETV3, ETV6, EXOC3L4, EXOSC1, EYA3, EZH1, FADS3, FAIM, FAM114A1, FAM120A, FAM133B, FAM180A, FAM20C, FAM219A, FAM222B, FAM91A1, FAS, FAT1, FAT4, FBRS, FBXL3, FBXO28, FBXO30, FBXO38, FBXO7, FBXW11, FDFT1, FGD5, FGF18, FGF2, FGF7, FGFR1, FGFR2, FIP1L1, FKTN, FLII, FLNB, FLYWCH1, FMN1, FMNL3, FMR1, FNDC3B, FOXK1, FOXK2, FOXO1, FOXP4, FOXS1, FRMD4A, FTCD, FTSJ3, FXYD3, FXYD5, FYN, FYTTD1, G0S2, G3BP1, GAB1, GABPB1, GALNT3, GALNT4, GAPVD1, GAR1, GARIN3, GBP6, GCH1, GCLM, GCNT1, GDNF, GEMIN5, GFPT2, GFRA1, GHITM, GJA1, GLCE, GLIS1, GLIS3, GNA13, GNA14, GNAI3, GNB4, GNG2, GNL3, GOLGB1, GOLPH3L, GOLT1B, GON4L, GORASP2, GOSR2, GP1BB, GPALPP1, GPC1, GPC3, GPHA2, GPN2, GPR27, GPR68, GPRC5B, GRAP, GRK2, GRPEL2, GRWD1, GSAP, GSDME, GSE1, GSPT1, GSR, GTF2F2, GTF3C4, GXYLT2, GYS1, HACD2, HAL, HAO1, HAPLN4, HARS1, HAS2, HAX1, HBP1, HEATR5A, HECTD1, HERPUD2, HFE, HGS, HIF1A, HIPK2, HIPK3, HIVEP1, HIVEP2, HIVEP3, HK1, HK2, HM13, HMGA2, HMGB1, HNRNPA0, HNRNPF, HNRNPUL2, HOMER2, HOMEZ, HPRT1, HR, HS3ST3B1, HSPA9, HSPBAP1, HYCC1, IBTK, ICAM1, ICOSLG, IDO2, IER3, IER3IP1, IFI35, IFITM3, IFNGR2, IGF2BP1, IGF2BP2, IGFBP2, IGSF9B, IKBKE, IL13RA1, IL15RA, IL1RAP, IL31RA, IL33R, IL36A, IL36R, IL4I1, IL4R, IL6ST, IMP4, INHBA, INO80, INO80D, INTS13, INTS5, IPO5, IRAK2, IRAK3, IREB2, IRF4, IRX5, ISG20L2, IST1, ITCH, ITGA2, ITGA5, ITGA6, ITGA9, ITGAV, ITGB3, ITM2A, ITPRIPL2, JADE2, JAGN1, JAK1, JAK2, JDP2, JTB, KALRN, KANK1, KANSL1, KANSL3, KCMF1, KCNK1, KCNK10, KCNK3, KCNK5, KCNQ4, KCTD10, KCTD21, KCTD4, KDELR1, KDELR2, KDM1B, KDM2A, KDM7A, KHK, KIF21A, KIF26B, KIF3B, KIF5B, KIFC3, KLF3, KLF5, KLHDC2, KLHDC3, KLHL24, KLK8, KMT2B, KPNA3, KPNB1, KRT13, KRT36, KTI12, LAMB2, LANCL2, LARGE1, LARP1, LARP1B, LARP4, LARP4B, LARS1, LAS1L, LATS1, LCAT, LCN2, LDHB, LDLRAD3, LEMD2, LEO1, LGALS3, LGALSL, LHFPL6, LIFR, LIMCH1, LIN7C, LITAF, LLPH, LMAN2, LMO4, LNX1, LONP1, LONRF1, LOX, LOXL4, LPAR1, LPCAT1, LPCAT3, LPGAT1, LPIN2, LPP, LRATD2, LRCH1, LRIG1, LRRC17, LRRC58, LRRC59, LRRC61, LRRC8B, LRRC8C, LRRC8D, LSAMP, LSM11, LTBP4, LUM, LURAP1L, LUZP2, LY75, M6PR, MAB21L3, MACROH2A1, MAML1, MAML2, MAMLD1, MAN2A1, MAN2B1, MAP2K3, MAP3K6, MAP7D2, MAPK1IP1L, MAPK6, MARK3, MARK4, MAST4, MATN4, MAX, MB21D2, MBD1, MBOAT1, MCAT, MCFD2, MCRS1, MDFIC, MDH2, ME1, MECP2, MED13L, MED19, MEDAG, MELTF, MESD, METAP1, METAP2, MFAP2, MFN1, MGAT2, MGAT4B, MGAT5, MGLL, MICALL1, MICU1, MID1IP1, MIER2, MIF4GD, MINDY1, MINK1, MIOS, MKRN1, MLLT6, MMP10, MMP12, MMP13, MMP2, MMP28, MMP3, MOB1A, MOB3B, MOGS, MR1, MRAS, MRPL12, MRPL45, MRPS2, MRPS27, MSL2, MSN, MT-ATP8, MT-CO1, MT-CO2, MT-CO3, MT-ND1, MT-ND2, MT-ND4, MT-ND4L, MT-ND5, MT-ND6, MTAP, MTCL2, MTMR6, MTPAP, MTPN, MTSS2, MTX2, MUSK, MUSTN1, MVD, MYADM, MYBBP1A, MYBPH, MYDGF, MYLK2, MYO19, MYO1E, MYO1G, MYO9A, N4BP1, NACC1, NADK, NARS1, NAV1, NBAS, NBL1, NCKAP1L, NCLN, NCOA6, NCOR2, NDFIP2, NDST2, NECTIN3, NEDD4L, NEK1, NEK6, NEURL3, NFATC1, NFE2L1, NFKB1, NFKBIL1, NFXL1, NGEF, NGF, NHLRC2, NHP2, NIBAN1, NIFK, NIP7, NLRP3, NMNAT2, NMT1, NOC2L, NOC3L, NOCT, NOD1, NOD2, NOL9, NOP14, NOP16, NOP2, NOP58, NOP9, NOS1, NOS2, NOTCH2, NOTUM, NPLOC4, NPTN, NRF1, NRG2, NRP2, NRXN2, NSD2, NSFL1C, NSG1, NSUN2, NUCLEOLIN, NUMB, NUP153, NUP160, NUP54, NUP62, NUP88, NUP93, OAF, OGA, OGN, ORAI2, OSBPL11, OSMR, OTOR, PABPC4, PACSIN2, PAK2, PAMR1, PAPPA, PARP12, PATL1, PCBP1, PCDH1, PCDH10, PCDHGC4, PCF11, PCK2, PCNX1, PCOLCE2, PCSK6, PDCD6IP, PDE1A, PDE1B, PDE4B, PDE8A, PDGFA, PDGFB, PDIA5, PDLIM4, PDPN, PEAK1, PENK, PERM1, PES1, PEX5, PGS1, PHC2, PHF10, PHF13, PHGDH, PHLDB1, PHRF1, PHTF1, PIAS2, PIEZO1, PIGM, PIGQ, PIK3CB, PIK3CD, PIK3R5, PIM2, PIP4K2A, PIP4P2, PITPNB, PITPNC1, PITPNM1, PITRM1, PKN3, PKP4, PLA2G4A, PLA2G4E, PLAA, PLAGL2, PLAUR, PLCD1, PLEC, PLEKHA1, PLEKHA5, PLEKHA6, PLEKHB2, PLEKHN1, PLET1, PLIN3, PLOD3, PLPBP, PLPP1, PLPP3, PLSCR1, PLXNA1, PLXND1, PMP22, PODXL2, POLH, POLR1B, POM121, POR, POU2AF3, PPAN, PPARD, PPARG, PPFIBP1, PPM1H, PPM1L, PPP1R10, PPP1R11, PPP1R18, PPP2R5A, PPP3CB, PPP4R2, PPP4R3A, PPRC1, PRDM4, PRDM6, PREB, PREP, PRKAR1B, PRKCA, PRKCE, PRMT2, PRMT5, PRR13, PRSS56, PRXL2B, PSAT1, PSEN1, PSMA4, PSMC2, PSMD1, PSMD2, PSMD4, PSMD7, PSME3, PTBP1, PTGES, PTGES3, PTGFRN, PTGR3, PTGS2, PTPMT1, PTPN12, PTPN14, PTPN2, PTPN23, PTPRE, PTPRJ, PTTG1IP, PTX3, PUM1, PUM2, PUM3, PVR, PWP1, PWP2, PXDC1, PXN, PYGB, QKI, QRICH1, QSOX2, QTRT2, RAB11FIP4, RAB11FIP5, RAB12, RAB18, RAB20, RAB22A, RAB2A, RAB35, RAB3GAP2, RAB5A, RAB5B, RAB8A, RAB8B, RABGEF1, RAC1, RAD21, RAD23B, RADIL, RALB, RAMP2, RANBP1, RANBP2, RANGAP1, RAP1GAP2, RAP2C, RAPGEF5, RAPH1, RARS1, RARS2, RASA1, RASAL2, RASSF8, RBBP5, RBBP6, RBBP8, RBFOX1, RBM19, RBM34, RBM8A, RBMS1, RBPMS, RBX1, RCC1, RDH11, RDH13, RDH14, RDX, RERE, RETREG2, RETREG3, RFX5, RGMA, RGS16, RHBDD1, RHNO1, RHO, RHOC, RHOF, RHOG, RHOJ, RHOU, RIBC1, RIC8A, RIN2, RIPK2, RIPOR1, RMND5A, RNASE4, RND1, RNF103, RNF111, RNF144B, RNF182, RNF19B, RNF213, RNF24, RNF4, RNF7, RNPEPL1, ROBO1, ROCK1, ROCK2, RPL10, RPL36AL, RPN1, RRAS, RREB1, RRN3, RRP36, RRP7A, RSL1D1, RSPRY1, RTN3, RTN4, RXRB, S100A10, S100A11, S100A13, S100A6, S1PR2, SAMD11, SAMD4B, SAMD5, SAMHD1, SAP30BP, SASH1, SAV1, SBDS, SCAF8, SCARA5, SCFD2, SCHIP1, SCIN, SCN1B, SCO2, SCUBE3, SDC3, SEC11C, SEC14L1, SEC16A, SEC24D, SEC61A1, SELENOI, SEMA3E, SEMA4A, SEMA7A, SENP6, SERP1, SERPINF1, SERPING1, SERTAD2, SESN2, SETD5, SF3A2, SF3B3, SF3B4, SF3B5, SFR1, SFSWAP, SFT2D1, SFT2D2, SH2B3, SH3KBP1, SH3PXD2A, SH3PXD2B, SH3TC2, SHB, SHISA6, SHMT2, SHOC2, SHQ1, SHROOM4, SIAH1, SIPA1L1, SIPA1L2, SLC11A2, SLC16A1, SLC1A1, SLC1A4, SLC1A5, SLC1A7, SLC20A1, SLC20A2, SLC22A4, SLC25A45, SLC25A46, SLC26A7, SLC28A3, SLC2A10, SLC30A4, SLC30A6, SLC35F1, SLC35F5, SLC35F6, SLC38A7, SLC39A13, SLC39A2, SLC43A3, SLC49A4, SLC4A8, SLC61A1, SLC66A2, SLC71A1, SLC7A1, SLC7A11, SLC7A2, SLC7A6, SLC7A7, SLC7A8, SLC9A1, SLCO2A1, SLCO5A1, SLK, SLPI, SLU7, SLURP1, SMAD1, SMAD3, SMAD4, SMAD5, SMAP2, SMG1, SMG8, SMIM3, SMNDC1, SMOC1, SMOX, SMYD5, SNCG, SNRPA1, SNX9, SOAT1, SOAT2, SOD2, SOD3, SON, SORBS3, SOS2, SPATA2, SPCS2, SPCS3, SPIRE1, SPRED2, SPRYD3, SPRYD4, SPTLC2, SQLE, SRC, SREBF2, SRGAP1, SRGAP3, SRP54, SRPRA, SSR3, ST3GAL1, ST6GAL1, STARD4, STAT5A, STAT5B, STAT6, STAU1, STBD1, STK10, STN1, STRAP, STX11, STX6, SUCO, SUMO1, SUN2, SV2C, SYDE1, SYK, SYN1, SYNCRIP, SYNE2, SYNGR2, SYNPO2, SYT7, TAB2, TACC2, TADA3, TAF4B, TAFA5, TAOK1, TAOK3, TAP2, TAPBP, TASOR2, TATDN2, TBC1D10A, TBC1D15, TBL3, TBX15, TBX3, TBX6, TCERG1, TCN2, TCP1, TCP11L2, TEAD4, TEX10, TEX2, TEX26, TEX264, TFB2M, TFG, TGFA, TGFB2, TGFBI, TGFBR2, TGIF1, TGM1, THOC6, TIAM1, TIAM2, TIMM10, TIMP1, TJP2, TLCD3A, TLE3, TLE4, TLK1, TLL1, TLN1, TLNRD1, TLR2, TM9SF3, TM9SF4, TMA16, TMBIM1, TMC8, TMED5, TMEFF1, TMEM100, TMEM106C, TMEM11, TMEM131L, TMEM154, TMEM184B, TMEM214, TMEM43, TMEM47, TMEM51, TMEM63B, TMEM65, TMF1, TMOD3, TMSB10, TNFAIP1, TNFAIP2, TNFRSF11B, TNFRSF1B, TNFRSF21, TNIP1, TNK2, TNPO3, TNS3, TOLLIP, TOMM40, TOMM5, TOMM70, TOR1B, TPBG, TPCN2, TPD52L2, TPM3, TRAF1, TRAF2, TRAF6, TRAPPC4, TRAPPC6B, TRIM27, TRIM35, TRIM47, TRIM56, TRMT44, TRPM6, TRPV4, TSPAN3, TSPAN5, TSPAN8, TSPO, TSR1, TTC39C, TTC9, TTI2, TWNK, TXN, TXNDC9, TXNL1, TXNRD3, UBAP2L, UBE2D3, UBE2F, UBE2G2, UBE2J2, UBE2L3, UBE2N, UBE2Z, UBE4B, UBIAD1, UBOX5, UBQLN1, UBTF, UCK2, UCMA, UGDH, UGT1A10, UGT1A9, UHRF2, UNC80, UPP1, UQCRC1, UQCRFS1, URB1, USO1, USP10, USP31, USP4, USP7, USP8, USPL1, UTP23, UTP4, UTP6, VCP, VDAC3, VIPR1, VLDLR, VPS13D, VPS25, VPS35, VPS36, VPS37A, VPS4B, VPS54, VSIR, WAC, WAPL, WASHC4, WDR1, WDR12, WDR25, WDR3, WDR36, WDR43, WDR5, WDR55, WDR75, WDR77, WDR83OS, WFIKKN2, WIF1, WIPI2, WNT10B, WNT11, WWTR1, XBP1, XPO4, XPO5, XPOT, XYLT1, YAE1, YARS2, YBX3, YPEL2, YTHDC1, YTHDF1, YTHDF2, ZBTB39, ZBTB46, ZBTB7C, ZC3H12A, ZC3H12C, ZC3H15, ZC3H18, ZC3H3, ZC3H4, ZCCHC12, ZCCHC24, ZDHHC18, ZDHHC3, ZDHHC5, ZDHHC9, ZEB1, ZFAND3, ZFYVE1, ZHX2, ZKSCAN3, ZNFX1, ZNRF1, ZPR1, ZRSR2, ZSWIM6, ZSWIM8, ZYG11B, ZZZ3
Column: supp_075176.120_Supplemental_Tables.xlsx-Supplemental_Table_S9-Up_in_KO_mice
Caption: Supplemental Material

Genes (255): ACSS2, ACTA2, ACTB, ACTG1, ADAMTS1, ADAMTSL1, ADD3, ADIRF, AHNAK, AK5, AKAP12, AKR1B1, AKR1C2, ALDH1A3, ALDH7A1, ANGPT1, ANKRD13A, ANKRD29, ANTXR2, ASAP1, ATF3, ATP6V0E2, ATP6V1B2, ATP9A, B2M, BDKRB1, BDNF, BGLAP, BNC2, C1orf54, CACNB3, CALD1, CASP4, CAVIN1, CBR3, CCDC9B, CCND1, CD248, CDH2, CFH, CFI, CHI3L1, CITED2, CLDN11, CLMP, CMKLR2, CNKSR3, CNN2, CNTNAP1, COL14A1, COLEC12, COMMD7, COPRS, CPA4, CPEB1, CRIM1, CTNNAL1, CTSK, CTSL, CTXN1, CUL4B, CXCL12, CXCL8, CYP1B1, DAB2, DOCK11, DOP1B, DRAM1, DUSP1, DUSP5, DUSP6, EBF3, ECI2, ECM1, EFEMP1, EFNB2, EGR1, ERRFI1, ESYT1, EVA1A, EXT1, FAR2, FBLN1, FBLN5, FEZ1, FHL2, FHOD3, FLNC, FLOT2, FNBP1, FOS, FOSB, FOXQ1, FST, FTH1, GAS6, GBP1, GBP2, GEM, GNG11, GPNMB, GPR162, GPX1, GPX4, GYPC, HEPH, HSD17B11, HSPA8, HSPH1, IFFO1, IFI16, IFI44, IFI6, IFIT1, IGFBP4, IGFBP6, IL17D, IL6, INSIG1, ISG15, ITGB5, ITGBL1, ITPRIP, JUN, KCNJ2, KCNK2, KIAA1217, KRT19, KRTAP1-3, KRTAP1-5, LAMA3, LAMA4, LAMB1, LARP6, LDB2, LGALS1, LIPA, LMNA, LPXN, LRRC20, LRRN3, LYPD1, MACIR, MAP1B, MAPKAPK3, MARCKS, MAT2A, MCL1, MDK, MEGF6, MFAP5, MME, MOCS1, MT2A, MVP, MXRA8, MYH10, MYL9, MYLK, MYOF, NABP1, NBPF10, NBPF20, NDP, NETO2, NEXN, NFIB, NFKBIZ, NHS, NR2F2, NR4A2, NRP1, NTNG1, PDE7B, PFN1, PHLDA1, PITX1, PLAAT3, PLAAT4, PLAT, PLCB1, PLEKHF1, PLEKHG4, POLR2L, POTEF, PPP1R15A, PPP2R2B, PRDM1, PRUNE2, PSMB8, PSME1, PYCARD, QPCT, RAB7B, RBPJ, RDH5, RFTN1, RGL1, RGS4, RND3, RRAGC, SCARA3, SDCBP, SELENOP, SEMA5A, SFRP4, SGK1, SHISAL1, SLC1A3, SLC2A3, SLC2A6, SLIT2, SMAGP, SMS, SNTB1, SOX11, SPOCD1, SRGN, STAMBPL1, STK17B, STMN3, SVIL, SYNC, SYT11, SYTL2, TAGLN, TAGLN2, TAP1, TCF12, TEAD2, TENM4, THBS1, TKT, TMEM119, TMEM200A, TMSB15A, TMSB4X, TNC, TNFRSF14, TNFRSF19, TOX2, TPM4, TRIOBP, TUBA1A, UBASH3B, UCHL1, UGCG, VAMP5, VCAM1, VCL, VEGFC, WNT5A, ZFP36, ZFP36L1, ZYX
Column: supp_075176.120_Supplemental_Tables.xlsx-Supplemental_Table_S9-Down_in_MSC_chond
Caption: Supplemental Material

Genes (252): ABRAXAS2, ACSL6, ADCY6, AKIRIN2, AMER1, ANKRD12, ANKRD52, AQP4, ARHGAP19, ATOSA, ATP11A, BACH1, BAZ2B, BCL2L2, BCL9, BICC1, BMP2, BMP2K, C20orf144, C6orf47, CACNA1C, CADM3, CALCOCO2, CCDC85C, CDK17, CDK8, CDYL, CELF1, CELF2, CEP63, CHRM3, CISD1, CLIC2, CLSTN2, CORO2A, CRTC3, CTCF, CTSV, CTTNBP2, CYTH2, DCUN1D3, DGKH, DNM3, DPP10, DTNA, EHD4, EIF2AK2, ELAVL2, ENTPD5, ERBIN, ERC2, ERLEC1, FBXL4, FCHO2, FECH, FEN1, FES, FKBP4, FOXN2, FOXP2, FUT1, GALNT16, GLI3, GLUL, GPR107, GPR161, GPR85, GPRIN3, HAND2, HDAC4, HDAC7, HEY1, HMBOX1, HMGN5, HNRNPH3, HSPA4L, IFFO2, IGF1R, IKZF3, IL1RAPL1, IMPG1, JMJD7-PLA2G4B, KATNBL1, KBTBD2, KCND3, KDM5A, KDM7A, KIAA0753, KIF1B, KLHL5, KLK10, LCOR, LHX2, LHX9, LMAN1, LMNB1, LRAT, LRRC75A, LSM14B, LYSMD3, MAGI2, MAPK1, MAPK4, MATR3, MED28, METTL8, MGAT1, MICAL3, MIER3, MIPOL1, MLIP, MNS1, MOB1B, MOB3A, MPP2, MYCBP2, NAALADL2, NCOA1, NCS1, NECTIN3, NFAT5, NFYA, NIPA1, NLK, NOG, NPL, OGT, OSBPL6, OTULINL, PABPC1L2A, PABPC1L2B, PAK4, PALM2AKAP2, PARD6B, PAX5, PAX6, PAX9, PBRM1, PDE7A, PEDS1, PFN2, PGAP3, PGP, PHF6, PIN1, PITX2, PLD2, PLEKHG3, POGK, POLR3H, POMGNT1, PPP1R12A, PPP1R9A, PROX2, PRPF38A, PRR14L, PSMF1, PSRC1, PTBP3, PTP4A3, PURB, PXMP4, RAB11A, RABIF, RAD1, RALGPS1, RALGPS2, RASSF2, RBM39, RC3H1, REST, RFFL, RFX7, RIC1, RIC8B, RNF169, RPS6KA6, SAP30, SATB2, SBF1, SBNO1, SEC22C, SENP5, SERPINC1, SH3D19, SHROOM3, SLAIN1, SLC29A4, SLC2A1, SLC41A2, SLC68A1, SLC6A6, SLF2, SMAD2, SMCR8, SNTB2, SNX12, SNX2, SNX27, SOCS7, SORCS1, SOX4, SP4, SPRY4, SRCAP, STK3, STOX2, STRN, SULF2, TAF9B, TBC1D12, TFCP2, TGFBR1, THRA, TLR4, TMEM120B, TMEM168, TMEM260, TMEM50A, TMEM98, TMOD2, TNN, TOP2B, TP53INP1, TPGS2, TRIM44, TRMT61B, TSC22D2, TSPAN12, TSSK2, TTK, UBR5, USP6NL, VEGFA, WASF1, WDFY3, WDR37, WEE1, WNK4, WNT1, WNT9A, YOD1, ZBTB10, ZBTB20, ZBTB41, ZDHHC20, ZHX1, ZNF639, ZNF652, ZNF710, ZNF74, ZNF827
Column: supp_075176.120_Supplemental_Tables.xlsx-Supplemental_Table_S9-Predicted
Caption: Supplemental Material

Genes (40): ACTR1A, ADGRL2, AFTPH, AP2B1, CERCAM, DAG1, DENND2B, EPB41L2, FXR1, GLRX5, HDGFL3, IGFBP5, LRP4, MMD, MSMP, NUCKS1, OSTM1, PEDS1-UBE2V1, PHACTR2, PPARGC1A, PRRG1, RALA, SCRN1, SEL1L, SIAH1, SLC30A5, SLC44A2, SLC71A1, SLMAP, SMARCC2, SMOC2, SUSD6, TBC1D22B, TM7SF3, TMEM218, TSPAN17, TTYH3, TULP4, UST, ZNF800
Column: supp_075176.120_Supplemental_Tables.xlsx-Supplemental_Table_S9-Predicted_and_Down_in_OE_HAC
Caption: Supplemental Material

Genes (24): ANO6, CALU, CAPN1, DNAJB4, DOK4, DYNC1LI2, EIF4G2, FADS1, FLRT2, LAMC1, LHFPL2, NCSTN, NDRG3, NFE2L2, PLOD1, ROR1, STC2, SULF1, SYS1, TIMM23, TMEM115, TMEM123, UBE2J1, YES1
Column: supp_075176.120_Supplemental_Tables.xlsx-Supplemental_Table_S9-Predicted_and_Down_in_OE_HAC_and_Up_in_KO_mice
Caption: Supplemental Material

Genes (54): ACSL4, AIDA, AKAP11, ARPC5, BICD2, BMPR2, C1QTNF1, CAV2, COL8A2, DSE, DYNC1H1, EFHD2, EGFR, GAB2, GNG5, GNPTAB, IL1R1, IQGAP1, LBP, LTBR, MAP1A, MBNL2, MEX3C, MXD4, NDRG1, NMD3, PABPC1, PAFAH1B1, POLR1D, PON2, PRG4, PSMA6, RAB11FIP1, RAB31, RBM15B, REV3L, RIOK3, SCARB2, SEMA4B, SH2D4A, SLC22A23, SLC35B4, SLC38A1, SLC6A9, SMAP1, SYVN1, TAX1BP1, TSHZ1, TXNDC5, UBA3, UBE3A, USP24, WDR48, YPEL3
Column: supp_075176.120_Supplemental_Tables.xlsx-Supplemental_Table_S9-Down_in_OE_HAC_and_Up_in_KO_mice
Caption: Supplemental Material

Genes (8): DCBLD2, LIMA1, NPC1, NTN4, PGD, PRRX1, TPM1, TXNRD1
Column: supp_075176.120_Supplemental_Tables.xlsx-Supplemental_Table_S9-Down_in_OE_HAC_and_Up_in_KO_mice_and_Down_in_MSC_chond
Caption: Supplemental Material

Genes (27): AKR1C3, AKR1C4, ALDH3A2, ALPK2, BASP1, CTSB, G6PD, GAS1, GLIPR2, HMOX1, KITLG, LOXL1, LPIN1, LXN, NQO1, PCDH18, PDE5A, PEA15, PLPP3, RASD1, STING1, SUGCT, SVEP1, TAF9B, TFRC, TGFBR3, UBE2L6
Column: supp_075176.120_Supplemental_Tables.xlsx-Supplemental_Table_S9-Down_in_OE_HAC_and_Down_in_MSC_chond
Caption: Supplemental Material

Genes (8): CEMIP, FYCO1, GNG12, GPD1L, HEG1, KLF9, LAMP2, LDLR
Column: supp_075176.120_Supplemental_Tables.xlsx-Supplemental_Table_S9-Predicted_and_Down_in_OE_HAC_and_Down_in_MSC_chond
Caption: Supplemental Material

Genes (13): CAMK2N1, CDH11, DPYSL2, EGR2, FBN2, GLIPR1, KAT2B, KLF6, MTSS1, MYH9, RGMB, SPRY1, STRADB
Column: supp_075176.120_Supplemental_Tables.xlsx-Supplemental_Table_S9-Predicted_and_Down_in_MSC_chond
Caption: Supplemental Material

Genes (80): AMER2, ANKFY1, ANKIB1, APPBP2, ARL15, ATF6, ATG14, BAG2, BCL2L1, BIRC6, CAND1, CCNYL1, CHIC2, CREB1, CREB3L1, CUL3, EAF1, EEIG1, ERBB4, EXTL1, FBN1, FBXO45, FGF9, FNDC5, FRAS1, GIT1, GUCD1, HS2ST1, HSPA13, IGSF3, IPO7, IPPK, JAG1, LANCL3, MARK1, MECOM, MED13, MFHAS1, MID2, MINPP1, MYO10, NAA20, NCKAP1, NDST1, NPR3, NT5C1A, NUFIP2, NUMBL, PAFAH1B2, PANK3, PPP1CC, PPTC7, RAB10, RAD54L2, RAN, RAP1B, RAP2B, RLIM, RNF19A, RPS6KA3, S1PR1, SHF, SLC38A2, SLC39A9, SMURF1, SPRED1, TEAD1, TENT5A, TPCN1, TRIO, TTYH2, UBE2I, UBE2V1, UBXN7, VCPIP1, VEZF1, WBP1L, YWHAG, ZBTB7A, ZC3HAV1
Column: supp_075176.120_Supplemental_Tables.xlsx-Supplemental_Table_S9-Predicted_and_Down_in_KO_mice
Caption: Supplemental Material

Genes (64): ANXA2, ARHGAP22, ARHGEF3, ARID5B, B4GALT5, BCAR3, CABLES1, CAPG, CAST, CAV1, CCBE1, CCL2, CDC42EP3, CS, DKK3, DOCK10, EBF1, EHD1, ELOVL6, ENC1, EPAS1, ESM1, FBXO32, FJX1, FMNL2, GLRX, HMGA1, IGF2BP3, IRS1, IRX3, ITGA3, ITGB1, KCTD12, LGALS3BP, LRRC32, MAP4K4, MET, MOXD1, MYOF, NINJ1, NT5E, NTM, OLFML3, PLAU, PRSS23, PTP4A2, RAB32, RAI14, RCAN1, RPS6KA2, RRAS2, S100A16, S100A4, SH3BP4, SLC14A1, SOCS5, SPRY2, SQSTM1, TM4SF1, TMEM158, TNFAIP8, VAT1, ZMIZ1, ZSWIM4
Column: supp_075176.120_Supplemental_Tables.xlsx-Supplemental_Table_S9-Up_in_KO_mice_and_Down_in_MSC_chond
Caption: Supplemental Material

Genes (433): ABHD17C, ABTB3, ACOT2, ACSL3, ADAR, ADARB1, ADGRG1, AMDHD2, ANKRD10, ANKRD37, ANTXR1, APH1B, APOBEC3G, APPL1, ARFGAP2, ARHGAP28, ARLN, ARRDC2, ARSD, ATG2A, ATP6V0A1, ATP6V0D1, ATP6V1A, ATP6V1D, ATP6V1G1, B4GALT3, BCAS4, BCKDHA, BCL2L13, BCL3, BEND5, BET1, BIRC3, BMP2, BNIP3L, BST2, BUB3, C1orf115, C2CD2, C2CD4B, C6orf136, C6orf47, CA12, CA9, CAMSAP2, CASP1, CBLB, CBX7, CCL20, CCL8, CCT2, CDC14B, CDK18, CDK19, CDS2, CEBPB, CEP350, CERT1, CFAP69, CFAP96, CHKB, CHUK, CLCN7, CLDN23, CLIP1, CLP1, CLPTM1L, CNIH1, CNOT4, CNOT8, COXFA4L3, CRBN, CRISPLD2, CSNK1E, CYB561D1, CYP26A1, CYTH1, DAPK2, DAPK3, DBT, DDAH1, DDIT3, DDIT4, DDX41, DDX60, DDX60L, DEF8, DENND5B, DEPP1, DHX32, DICER1, DNAJA4, DUSP18, EFNA4, EI24, EIF2AK2, ELAPOR2, ENO2, ENOSF1, ENTPD3, EPSTI1, EVI2A, EXO5, FAF2, FAM110B, FAM117B, FAM43A, FAM53C, FBXO34, FCGR2B, FCMR, FGF11, FILIP1L, FNIP2, FOXD1, FOXN3, FRMD6, FRMD8, GADD45A, GALC, GBP4, GCNT3, GDF15, GFRA2, GID8, GLB1, GPR19, GPR88, GPT2, H1-0, H1-10, H1-2, H2AC18, H2AC19, H2AC20, H2AC6, H2BC12, H2BC21, H2BC5, HDHD5, HECA, HECTD3, HELZ2, HERC5, HERC6, HFE, HINT3, HLA-A, HLA-B, HLA-C, HLA-DRB3, HLA-E, HLA-F, HLA-G, HLX, HOPX, HOXC6, HTR2A, IAH1, ICA1L, IFI44L, IFIH1, IFIT2, IFIT3, IFITM1, IL18BP, IMP3, IRF1, IRF2BP2, IRF7, IRS2, IRX6, ISCU, ISG20, ITGB8, JARID2, JUNB, KCNQ3, KCTD20, KDSR, KHDRBS3, KYNU, LACTB, LAG3, LANCL1, LCLAT1, LIPT1, LONP2, LRFN3, LRFN4, LRRC37B, LY6E, LYN, MAFB, MAFF, MAOA, MAP1LC3B, MAP3K8, MAPKAPK2, MATN2, MBP, MCOLN2, MCRIP1, MCUR1, MED20, MED28, MED29, MED30, MED9, MFSD1, MFSD12, MID1, MKLN1, MKNK1, MMP1, MOCOS, MRGBP, MRI1, MRPL13, MRPL14, MRPL44, MRPS7, MSANTD3, MSC, MT1E, MT1F, MT1G, MT1H, MT1M, MT1X, MT3, MTR, MYC, MYPOP, N4BP2L2, NACC2, NAMPT, NARF, NCK1, NCOA4, NECAP1, NET1, NFIL3, NFX1, NIPA2, NKIRAS2, NMB, NOL3, NPEPPS, NR3C1, NSF, NSMAF, NSMF, NTN1, OAS1, OAS2, OAS3, OASL, OBI1, OPTN, OSGIN1, OSR1, OXSR1, PAG1, PALMD, PARP10, PARP14, PARP9, PCNX4, PEX19, PFKFB3, PFKFB4, PGM2L1, PHF11, PIGA, PIM1, PLA2G15, PLEKHA4, PLEKHO1, PLIN2, PLK2, PNPLA7, POLR3A, PPP1R2, PPP1R21, PRKCD, PRPSAP1, PRUNE2, PSD4, PSMB9, PTBP3, PTGER2, PTGER4, RAB38, RALGDS, RAMAC, RASSF5, RBP1, RCL1, RETREG1, RGCC, RGS2, RHOT1, RIGI, RNF114, RNF170, RNF31, RNF38, RNMT, RO60, RPS6KB1, RRAD, RSAD2, RSPO3, RUNX1, SARAF, SBNO2, SCG2, SCML1, SDHAF2, SECISBP2L, SELENOF, SELENOT, SETMAR, SGIP1, SHFL, SIN3A, SLC19A3, SLC25A23, SLC25A24, SLC2A1, SLC2A5, SLC35A2, SLC35D2, SLC39A14, SLC5A8, SLC7A5, SLFN5, SLX9, SNX29, SNX30, SOCS3, SOX4, SP100, SP110, SPRY4, SPSB1, SRPX, SSTR2, STAT1, STAT2, STC1, STEAP2, STEAP3, STX12, STXBP5, SUPV3L1, SYNJ2BP, TBC1D16, TBC1D3G, TBC1D9B, TBL1X, TDG, TFAM, TGFBRAP1, THAP12, TIPARP, TLE1, TMBIM6, TMEM140, TMEM150A, TMEM203, TMEM245, TMEM250, TMOD1, TNFAIP3, TNFAIP6, TNFRSF10B, TNFSF13B, TOM1, TPST2, TRAFD1, TRIB1, TRIB3, TRIM13, TRIM21, TRIM22, TRIM25, TRIM33, TRIM38, TRIM5, TRIM66, TRIM69, TRMT112, TULP4, TXNIP, TYMP, UHMK1, UNC93B1, UPF2, UROS, VBP1, VPS51, WARS1, WASL, WDR59, WSB1, WTAP, XAF1, XPR1, YAP1, YPEL5, YWHAB, ZBED1, ZBTB21, ZCCHC14, ZDHHC17, ZDHHC7, ZEB2, ZFAND2B, ZFHX3, ZFP91, ZMYND15, ZNF160, ZNF263, ZNF395, ZNF419, ZNF473, ZNF518B, ZNF565, ZNF669, ZNF773, ZNF84
Column: supp_075176.120_Supplemental_Tables.xlsx-Supplemental_Table_S9-Down_in_OE_HAC_1
Caption: Supplemental Material

Paper: PMC7566571 (part 4 of 6)
